Paper: PMC7617483
Gene lists read by software from the paper's tables and supplementary files (Rummagene). Names were converted to human gene symbols, whatever the organism studied; row order is not kept.

Column: S0033291724003349sup001.xlsx-ST1-Unnamed_3
Genes (8): CADM1, CDK2AP1, IL24, KLF6, RECK, ST13, ST14, ST18
